Paper: PMC8052433
Source: Rummagene, which extracts columns of genes from supplementary tables. Genes are given as human symbols even where the study used another organism, and not in the table's order.

Column: 41598_2021_87812_MOESM3_ESM.xlsx-Table_S2-Unnamed_2
Caption: Supplementary Information 3
Genes (1730): PTGDR2, SPHK1, AQR, ERCC4, CDKN1A, KPNA6, ALG13, FABP4, MTR, LEFTY2, UBL5, CDCA7, GSX2, PDSS2, IDI2, CASP3, ALOX12B, IMPDH2, TH, SRSF6, MPI, TGM2, ABCC12, PDE4D, GUSB, OR2AG1, NTRK3, ASNS, ASMT, VPS45, CYP11B1, PRMT8, ESPL1, ADORA3, DHODH, CDK8, PPIH, CCNC, RPL36AL, CASP9, PDGFRA, SELE, CDX2, MYBL1, PINX1, SERPINH1, GPR119, SERPINA4, LRRK1, FCGR2A, PPP2CA, ADRB2, TOMM22, FAM3B, HTR7, PTGER3, PLEC, PLK2, RSPO3, CDC42, AKR1B1, VAT1, LGALS4, PPEF2, TNFRSF11B, HOXD13, CA8, TP53I3, NKIRAS2, SLC9C1, LYPLA2, MAP2K4, ATP5F1B, PLAA, SULT1E1, GBF1, HNMT, MBD2, CA1, BMP1, RC3H2, PSMG4, CYP2A7, CNTN3, CHDH, F11, SLC45A4, HNRNPH1, SRSF4, PLG, DMC1, MUTYH, COMT, UGT2B11, HSD11B1, CES2, PREPL, EPHA2, ABHD16A, PSMD11, GART, AURKB, PTEN, ALPG, PIP4P2, S1PR2, PIK3CD, ABCC10, ZBTB20, SULT1C3, ADRA1D, MCL1, TTK, SRD5A1, ST6GAL1, KCNJ1, PEMT, SIM2, PFKFB3, ACACA, SCAMP4, MMP1, PGA3, ELOVL6, CARM1, CHRM4, OR2W3, IRGC, CCND1, SCD, LCAT, SIRT3, MKNK1, AGTPBP1, ADORA2A, CYP3A7, RNASE3, FOLR2, LIPG, MAPK10, RABGGTA, CYP27B1, HMGCS2, ABCC5, CSMD1, RPS6KA5, KIT, ADH1B, ACSF3, APP, AADACL2, NTRK2, CCNA1, OGDH, YTHDC2, GLUL, TNKS, DPP9, DNMT1, KEL, GPR61, CFD, MAPK11, KDM1A, ABHD6, ESRRB, AGTR1, CA5A, PYGL, IPO8, PDE7A, RERGL, CD244, UTS2R, HCRTR1, DCUN1D2, NR3C2, TENT4A, STOML1, SHE, NQO2, CSNK2A1, APC, TARS3, HDAC9, CSTF1, SERPINA5, RUSC1, PTGIR, PARP2, BLK, ALOX15, SERPINC1, CCNG1, CCNA2, PPID, ACTA2, CCL4, RARB, GRK2, NR1I3, TKFC, SLC29A1, MRPL3, PIPOX, HDAC8, MCM8, ADRA1B, OPRM1, SMAD7, SERPINA3, ACP3, UGT2B7, FN3K, TBXAS1, AKR1C8, REV1, CHRM3, ADRA1A, HPSE, RAD50, OFD1, ERAS, TNPO1, NFU1, GPR176, VPS29, EARS2, MSH6, SLC6A2, ONECUT1, BLVRB, HIBCH, UBE3B, PPP3CB, LRCH4, SLC7A11, CDK9, APEX1, TSC1, PKN2, LPP, NOS1, MIF, SCN5A, GLRX5, HTR1F, SVEP1, SERPINE2, RRP12, NEK1, NOS2, S100B, YWHAZ, HEPH, SERPIND1, CHRM5, HSD17B2, KLKB1, SELP, TGFBR1, PTAFR, SLC6A4, BCL2, TRPV1, HDAC6, MMP2, CYP2B6, SERPINI1, UCHL5, MVK, PRKCB, CA10, PDPK1, HTR6, DMGDH, PPP2CB, LCMT2, MBNL1, HTR5A, ACKR3, SLC6A5, PGR, IL6, GOT1L1, CYP1A2, CBS, HNRNPH3, TBK1, HOXD3, CYP2D6, XPA, RRM1, ABCF2, FBXL19, BATF, DCLRE1B, CSMD2, ABCC4, GBE1, AR, JAK1, RRAGC, NCOR1, STK17B, TARBP2, MC4R, KYAT3, PRMT1, UPK2, SFN, ADCK1, CTSB, PDE10A, ERP29, SOAT1, P2RX3, F3, BRAF, REN, ITGA2, CD86, DCLRE1A, FABP2, EPHB2, CYP2R1, ACSF2, DNMT3A, CYP19A1, EPHA1, BCL2L1, APC2, AMY1A, SERPINF2, CYP2A6, SRC, GABRA1, ROCK1, DPP7, SULT1A3, AGFG1, CFB, SIRT2, CUL3, PDE9A, G6PD, EEF2, IKBKB, GRPR, ABCB1, CHRNA4, NTNG1, SLC9B2, GYS2, HTR1E, HDAC11, SHB, NID2, ADAMTS5, IGF1R, DIRAS1, QPCTL, EEF1A2, IFFO2, NTRK1, ALOX15B, DPM1, KCNJ3, NCOA2, FLT3, IRAK4, KCNH1, GPR12, REM1, TOP1, BRAP, ANO2, CPB2, CSNK2A2, RPS6KB2, NR4A1, HTRA2, HAL, AFMID, MET, YWHAG, RPL5, UBE2L3, GGH, KDR, SCP2D1, SLC39A6, RAF1, ALX1, PIK3CA, ACHE, GABRG2, SLC2A13, PTPN11, CDC25A, LPAR2, RPS6KA3, GPT, PCGF2, ITGB3, HOXD9, CTNNB1, LSS, HSDL2, CTRB1, POLG, ERCC5, CCR1, GLO1, RASD1, CREBBP, CHKA, IL1B, HDAC10, CACUL1, QPCT, MST1, PIM3, ALG2, PPP3CC, UGT1A4, RAD51B, ANKRD42, DNM1, TDRD9, NFE2L2, TCTN3, RAC2, NMNAT2, DHRS3, C4A, PKM, GPX2, PTPRG, LYPLA1, PCSK7, KDM4E, YWHAH, MLLT1, TK1, RPL36A, CAPN1, ABCC9, CHEK1, F2R, SLC9C2, PSMD7, FFAR1, ART4, TXNDC2, SYK, PDE4B, XIAP, CPA6, LIMK2, CRYZL1, POR, AVPR1A, KPNA4, AADAC, HMGCR, CYP3A4, POLB, OPRK1, NOD1, SLC9A2, ERN1, LDHB, CDKN2D, OPRD1, PTPN6, VAT1L, FCGR2B, SIRT1, TRPV4, GABRA5, GRM4, AOX1, KCNJ5, SKP2, LRCH3, MAPKAPK2, OPRL1, HMOX1, F2, DVL2, FLT1, STAT3, CNPPD1, NTMT1, IGF2, FURIN, UGT3A1, MAEA, HSD11B2, CHKB, FGF2, GRHPR, RB1, HRH2, PDGFRB, PGK1, PRDX1, INSR, EBP, CSNK1E, EPHA5, SULT1C2, SERPINE3, CDK5R1, TPSAB1, PCSK2, IDH1, LRRK2, KCNK3, TNS2, ASAH1, CD8A, TXK, PIK3C2A, TPTE2, GPR78, NOS3, XYLB, KCNN1, AKT2, ACAT1, TDO2, AGBL4, MTHFD1, STAT1, ART5, NCKAP1L, FLNA, CAPN6, DRD5, PPP1CA, MVD, CA9, SERPINB5, PPIC, RAD51, GPR84, PRKD2, CPA1, GGPS1, PPM1B, SLC1A3, FGF1, SCP2, BDKRB2, CC2D2A, EFEMP1, HABP2, POT1, PLA2G7, PLK4, NDOR1, AGBL1, PTPRF, PPCDC, THOP1, PPP4C, CRHR1, DECR2, MAK16, DHX29, CACNA2D1, IL13, CCS, KCNN2, DNAJC6, CSF2, RORC, HPGD, AKR1C3, CDC25C, ATAD2, POLR2B, MKS1, CYP24A1, SI, SUGCT, CPA5, CD36, MMP7, SAE1, EPHA6, GSK3B, TENT4B, UPP2, TINF2, UGT1A1, TAS2R31, NQO1, PIK3CG, SREBF2, LGALS8, SHBG, IL6ST, IL17A, RBBP9, AHR, TXNDC9, ADRA2C, KCNJ6, ASRGL1, GRM5, GABRA2, PPIG, AKR1B15, SLC2A1, TTR, MLNR, MAPK1, SERPINB10, HDAC5, TNFRSF6B, FBF1, TBXA2R, CYP2C8, GLRA1, TRPA1, NR1H4, RPS6KA1, BDKRB1, MPG, SLC47A2, NDUFS8, DHRS4, CYP3A43, CHAF1B, SLC18A2, GPCPD1, PDE5A, CCNB1, PRKCQ, GPX1, CCL2, KPNA7, ADRA2B, SPICE1, MEST, TEK, PNPO, PTGS1, GPBAR1, TASP1, PTK6, FEN1, SSTR2, PLK3, PIK3R1, TMPRSS2, SLC23A2, PRKCG, MMP25, OGFRL1, KLK8, CHRNB1, CPO, TSPO, PTGER4, EPHX2, CFTR, MDM2, PIGA, NR1H3, FNTB, ERBB2, HARS2, MAPK14, CYP2C9, NTNG2, TGFB1, SLITRK2, ETNK2, CHRNE, KCNK2, DCAF11, CA6, F10, CNR1, EPHX1, HCK, UGT1A6, TNFSF11, TAGLN2, PRKCE, GSTP1, PTPN2, AKR1D1, CARNS1, NFKB1, DRD4, LOX, EGLN1, TLR4, MRPL44, GRIK1, BRD4, GABBR2, AGBL3, CYP2J2, CYP2A13, TDP2, ODC1, TMPRSS11D, STAT6, VEGFA, CUX2, HDAC3, NR1H2, RSPO1, NCOR2, ABCG8, DHDDS, ALOXE3, RASL11B, PIM1, EEF1A1, ERBB4, ACLY, CAMLG, KAT5, HNRNPF, OXTR, CA2, CXCL1, DUSP3, FDPS, CA3, NUAK1, TSN, FADS1, FKBP1A, SAT1, FLT4, UGT2B28, CA4, CASR, RELA, AOC3, CCNB3, RPS13, HRH3, LASP1, ATF6B, BCHE, HHEX, ELP3, DHX36, HOXA13, ABRA, CLYBL, CLK3, SERPINB12, TRHR, MAPK9, F13A1, KCNJ8, SHMT2, GRK6, BAP1, FCER2, ABCB10, CTSC, HTR2C, ICAM1, SERPINA12, BRS3, HBG2, SLCO1B1, HTR1D, PRDX2, ACE, P2RX7, GUCA2A, CPA4, PBK, AMPD2, CXCR1, SCN9A, JUN, DDX56, PPARA, TPI1, ANO1, CDKN1C, PRSS48, CCL4L1, COL18A1, SIM1, ITGAV, SERPINA10, GSS, ERVFRD-1, CXCL2, DHX30, HRH1, KEAP1, HSF1, KPNB1, DRD3, TP53, KPNA5, GRIN1, MMP13, CD38, NMT1, ALOX5AP, TAP1, PDK1, TNKS2, CCNT1, PORCN, SERPINE1, NKIRAS1, DHFR, SERPINA6, LTA, OR2Y1, KLK15, MMP15, LGALS7, MCHR1, TAP2, CASP1, CDC25B, CNOT2, INCENP, NR1I2, PIK3CB, AMD1, SEMA6A, CDK7, HASPIN, MPO, CPA2, H2AX, CAT, CA5B, CACNA1C, BLOC1S2, HIF1A, LGALS3, EIF4A1, RBL2, KPNA1, PPP1R14B, COXFA4, CYP2U1, MTHFD1L, KCNN3, C5AR1, HADHB, ADAT1, SULT1A4, PLPBP, TPTE, CYP3A5, PARS2, RAC1, AGBL2, XRCC3, PLA2G2A, DBF4, MAOB, ADK, CPA3, IL2RA, NEK2, QRFPR, PTGES, XDH, PPM1A, UGT2A3, ATP5F1A, CCNE2, PRCP, GABRA3, HSP90AA1, GPR55, A4GALT, TDP1, PECR, MMP12, PCLAF, CYP2C18, NOTCH1, NCEH1, CLASRP, LOXL1, LGALS9, HOXD12, TESMIN, PRKCA, HTR1A, CXCL3, CX3CR1, TARS1, CTSV, SSTR4, SERPINA11, ABCB11, SHF, TACR1, CSF1R, CASP7, FTSJ3, ADRM1, AGFG2, DIRAS2, FABP1, CPT1A, UGT1A9, HSD17B6, NCOA1, COL15A1, KCNMA1, FBP1, BCL2A1, CTSE, PSEN2, GSK3A, BACE2, TERT, CTSH, SLC2A2, MTHFR, CYP17A1, ESF1, JAK3, SULT1A1, REG1B, PRPS1, AXL, CUX1, LTA4H, FBXL17, ADRB3, TLR2, PRKCD, SLC9A1, RRAGD, MMP14, YWHAB, TMPRSS12, PTK2B, KCNQ1, NTMT2, CDK2, SOD3, SLC9A8, DUT, ERVW-1, TRPC6, EPO, ALOX5, CHEK2, AKR1E2, HPR, POLI, GBA1, PRSS58, SCAMP2, HTATSF1, BAZ2B, UGT8, B9D2, AKT1, SULT1B1, MMP9, NMNAT3, CPB1, ARHGDIA, GNE, PCSK5, RDH10, ZRANB1, TAOK3, CDK6, MMP3, CXCR3, AADACL4, ELANE, DDC, DCTPP1, F9, NT5E, SMG1, MGMT, RORA, GLUD2, UGT2B10, PDE4A, GAK, PDGFB, KPNA2, DHCR7, CFI, SLC45A1, COPA, PDF, PSEN1, CER1, FEV, SLC23A3, PTPN1, LCMT1, UGT2A1, TRPC3, ABL1, RASL12, CA14, HTR3A, HAND1, SRP19, MPC1, ACAA2, AKR1C4, BAD, ESR1, NMNAT1, CDK5, SERPINB3, BCKDK, HRH4, DIP2A, KLHL27, FGR, PAK1, IMPDH1, ABCC11, UGT1A10, ALPL, SRP54, CLK2, MMP16, SETD1B, ALG11, PNP, ABRACL, AADACL3, PDE3B, PREP, PRKDC, AGPAT2, HDAC4, MMP8, FOXP3, SERPINB1, AKR1A1, PSMG3, SLC28A2, HSPE1, STS, EFTUD2, TMPRSS13, GSR, EXOSC10, RPE, COQ2, HMGCS1, SMAD6, ANPEP, PRPF19, PARP1, CAMK2B, BACE1, SCN4A, SLC45A2, ADA, PSMD10, TMEM216, PGC, SLC39A10, MED27, SATL1, PTPRCAP, TYMS, CHRNA7, MKNK2, SPAG1, MAGOH, SERPINB9, EP300, SLC9A4, FAM50B, PRF1, RSPO4, CES4A, HOXD10, GCGR, ACP1, HDAC7, CASP8, GRM2, TACR3, GOT1, PSMD12, CMA1, LTB4R2, PDE2A, KCNC1, SERPINI2, PPIA, PSMA8, VCP, RBP4, BCAS2, TCTN1, KLK7, PTPRZ1, NBL1, NOD2, RC3H1, SSTR3, COQ8A, SQLE, CA7, RPL36A-HNRNPH2, PYGB, CA11, DHTKD1, XPR1, CCND3, DECR1, PCSK1, ALDH2, WRN, TYW1, SERPINA1, SULT6B1, TAF5, POLH, MAPT, HSPA4, SLC2A4, AGBL5, F5, TNS1, SULT1A2, HMOX2, PPIL2, CXCR4, NAE1, LTB4R, DPP4, BRD2, MAP3K5, MGAM, DRD2, RTN4IP1, PGAM1, EPHB4, EPC2, GLRA2, CCNB2, UGT1A7, CRYZ, PON2, ALOX12, SLC9A6, PRMT6, TYSND1, GRIN2B, OTUD5, GPER1, TFPI, RTL1, DHRS1, ARG1, CC2D2B, TFF1, VLDLR, LSR, ADRA2A, CPVL, WEE1, ABCG1, NF2, CCND2, BMX, MRPL12, PLA2G4A, EPHA4, CES5A, MYADM, FBXL6, DCK, EGF, CD81, LCK, CHRNA2, ABCB9, CHRM2, ABCG5, ADCK5, ELOB, MASP2, VCAM1, RET, RAD51D, SLC25A26, METAP2, GMFB, PSTPIP2, GYS1, AXIN1, EVX2, OR2G3, MKI67, ABCG4, FPR1, TXN, PPIB, CYP1B1, EPC1, COX10, EDNRB, ACVRL1, BMP4, SULT1C4, TNS3, TOP3A, CASP10, APRT, CHRM1, CTU2, ZFAND2A, PDE4C, CHRNG, FAP, CYB5R4, CSNK1G1, FAAH, ALAS2, XPO1, AVPR2, BTK, DHX57, ABCF1, SLC22A2, SHMT1, HCRTR2, SLC9A7, PAF1, F8, GOT2, HTR2B, KLK11, VWCE, AURKA, PSMB4, DVL1, COLQ, FPR2, GABRB2, BBS9, ZNF407, SERPINB6, RASL11A, CP, UBE2I, MSH3, RARA, FDFT1, SCN10A, KDM2B, TERF1, CTSG, PPARD, IDO1, DYRK1B, TTC3, NLN, SPHK2, ABCC2, PNMT, CA12, MRPL39, SERPING1, ASMTL, CBR1, ESRRA, KIF24, ATP12A, TGS1, PABPC1, HTT, PON1, TMEM164, OGDHL, DPP8, CALCRL, MTRR, NID1, C4B, CYP2C19, APEX2, HTR1B, POLN, PEBP1, RNF113A, PRPS2, BECN1, YES1, HSPA5, UGDH, SPAG6, TPP2, GCLM, USP18, PSMD6, PKN1, SLC6A3, SCPEP1, NPC1L1, SRP9, PPM1N, PPWD1, HBS1L, CLK1, ECE1, GPR35, SLC9A3, PDK2, GC, UGT1A5, PDCL, PRKAG1, AMACR, MYLK, CYP11B2, CD40, PPCS, DAPK1, HSD17B3, KLK13, NAMPT, ABCC6, GMFG, PLIN2, PGK2, SERPINA9, EZR, TTC8, CTSD, PTHLH, HSD17B14, CUL1, QDPR, PYGM, CYSLTR1, CISH, HSP90AB1, NAPSA, FOLR1, NMT2, DHRS4L2, RXRA, DYRK2, KPNA3, CDC7, POLK, TRIP6, CSK, NMUR2, MAOA, APH1A, POLQ, UGT1A3, IL2, CA13, SLC45A3, SOX2, RNF113B, IST1, EPRS1, ABCF3, CTDNEP1, GLUD1, CHRNB2, CYP26A1, ABCE1, SERPINB8, CTSL, RPS21, TGM1, ACACB, PDE1C, PCSK9, FASN, CD80, ABCG2, PIK3C2B, B9D1, YWHAQ, KDM2A, SLC46A1, MYC, EPHB3, NMU, FOXRED1, MTNR1B, SERPINA7, KCNK9, RAD51C, ZMYM1, COMTD1, SLC23A1, TTC1, MAPK3, CTSS, NME8, PTGER1, RAD9A, BBS10, SRP72, GRIK2, MELK, YWHAE, SLC9A9, ADAM10, SCN2A, SERPINB2, DET1, ATP2C1, PCSK4, MYT1, HSD17B1, CDC50A, HPDL, CHRNA3, TARS2, DHX9, LIPE, SLC9A5, SCAMP5, TNK2, DYRK1A, NEK6, PGA4, NOX1, CERK, ABHD14B, FBXL4, TYK2, DAO, BIRC3, GPR139, DPF2, PPP5C, EPHA3, FAM50A, PRKAG2, ABCC8, NFKB2, DIP2B, CYP2F1, SLC35A2, BLM, LIMK1, ADORA1, MGLL, BDH2, OTUD4, ZNF354A, SLC9B1, DIO2, CDK4, CHUK, RPS6KB1, GABBR1, PRKCZ, BAZ2A, CDC50B, PSENEN, KCNH2, SUCLG1, GLRA3, JAK2, FABP5, SRSF5, ATIC, HNRNPH2, AGT, ZBTB18, HDAC2, SARS2, SHD, GCK, VDR, UBA2, LRTOMT, HSD17B13, KISS1R, BRD3, DHRS2, AKR1B10, HMGB1, EFNA5, KCNJ11, TOP3B, CYCS, CNR2, LNPEP, HDAC1, ALG1, COQ8B, ABCB4, ATF6, CHRNB4, TYRO3, H2BC15, APAF1, PPP3CA, TMPRSS4, CTSK, FGFR1, SOD1, HNF4A, CXCR2, CYP2E1, MMAA, NOA1, ROS1, SLC5A2, CSNK1D, ALK, SLC22A6, THNSL1, LYN, SLC22A12, SRD5A2, SERPINF1, CTSA, PCSK6, BCLAF1, CLK4, ACRV1, OR51E2, UGT2B4, HPD, NPY5R, MMP17, CCT3, TUBB3, CCR3, ERCC1, PPARG, IPO7, MAP2K1, PDK4, HSD17B11, MAGEC1, MSH2, CHRND, H1-0, CSMD3, NKTR, MITF, EIF2AK3, HEPHL1, MCM6, SDR16C5, ENPP2, MTNR1A, ABCC3, KYAT1, CALM2, TOP2A, PAWR, ESR2, ITK, PGGT1B, HES5, IFT122, DCUN1D1, ABCB8, NPBWR1, ABCC1, TMPRSS7, ASNSD1, TCF3, ALKBH1, GABRB3, ACAT2, CCNH, UGT2B17, ABCB5, PPM1L, ISCU, XBP1, UGT1A8, PDK3, SKP1, SCAMP3, CCL4L2, DRD1, CEP72, ATP4B, TLE5, TKT, IL11, VANGL1, GPT2, ART1, KIF11, NR3C1, TRPM8, SLC5A1, TPRA1, IDI1, FNTA, APH1B, PLK1, ETNK1, GPR135, FAN1, CYP51A1, CD4, KCNA3, PTGER2, CDX1, AKR1C2, NCSTN, SLC19A1, ZNF311, TRPV3, TAAR1, UBE4B, SLCO1B3, MTOR, MAGOHB, PTGS2, TUBB1, ADRB1, TLR9, DGAT1, ADAM17, PSMA7, CDK1, SERPINB7, SERPINB4, PLAT, FYN, HARS1, PPEF1, UGT2B15, SIGMAR1, AQP5, GAN, PPIL6, LBH, CTRL, HTR2A, ADORA2B, ATP4A, RPS6KA2, RCHY1, TNF, KCNA5, ALDH3A1, EGFR, AGMO, FABP3, PDE1A, TSEN54, TAT, ACAA1, TXNDC8, FPGS, ATP5F1C, UGT3A2, LGALS1, PRKCH, PRKAG3, LIN54, DDX39B, SLC36A2, SGK1, SLC47A1, TNPO2, PDSS1, BAX, FOXG1, PLA2G1B, PTPRS, PRSS1, TYR, VANGL2, ZNF354B, CHRNA1, ONECUT2, GPHN, MAPK8, CNGA2, SERPINB13, VWF, ROCK2, MERTK, PGA5, CYP1A1, STIP1, CCNE1, TEP1, RPL8, NOX4, MBTPS1, PIM2, RERG, ONECUT3, DIP2C, GAD1, MC1R, KRT1, PDE3A, HMSD, AKR1C1, PRPF31, PTK2, UBE3A, CES1

Column: 41598_2021_Article_87812.nxml--Targets
Caption: grid box size of 30 × 30 × 30 points with a spacing of **1**  The docking scores of key compounds and key target genesABL1CASP8CCNA2CCNB1CDK4CDKN1AEP300HIF1AIGF1RMAP2K1PGR
Genes (11): HIF1A, CASP8, CCNA2, PGR, IGF1R, CDK4, MAP2K1, CDKN1A, CCNB1, EP300, ABL1

Column: 41598_2021_87812_MOESM4_ESM.xlsx-Table_S3-Table_S3_The_targets_of_CHB
Caption: Supplementary Information 4
Genes (373): MYLIP, ICOS, PNPLA3, CD28, IL1A, HIF1A, IL15, CTAG1A, KIR2DL3, CNR2, CLTC, HLA-DRB1, CNR1, CD99, KLRC1, LGALS3, IL1B, NCAM1, SPATA1, MS4A1, HLA-DPB1, NOS2, WTAP, ISG15, PRKAA1, GPT2, APOBEC3G, PLA2G2A, SEMA6A, PLAAT4, IFNG, PDCD1, TGFB1, MARCHF8, CMPK1, HLA-DQB2, IL17D, OPN1SW, CD24, PON1, BTLA, CIITA, GOLM1, ADIPOQ, KLRG1, MDM2, TNFSF13B, CTAG1B, CD40, HLA-A, STAT4, APRT, ARC, ISG20, ATG5, RETN, CYP21A2, MAPK14, GPT, KLRK1, ALB, MBOAT7, NNT, IL17F, FZD7, IL9, SERPINH1, CD80, IL6, VEGFA, IFNA13, IL18, FH, PTGS2, HMGB1, IL4, BGN, TLR2, CBLIF, SLC28A1, KLRC4-KLRK1, PPIP5K1, IL23R, DCK, CD69, CDO1, CXCR5, STING1, GSTM2, TBX21, HLA-DQB1, NQO1, CDH1, MLXIP, RIGI, AFP, MYDGF, IL22, HOXD13, IL21, CRP, IL21R, CD59, ZBTB11, ADAM17, IL18R1, SIGLEC9, CXCL8, APOC3, MMP2, MTTP, RCOR3, TP53, GOLPH3, HSPA1L, RYR1, NLRP3, TEP1, GGT1, CP, LTBR, HLA-G, TM6SF2, LIPA, TLR7, ACP5, TGFA, TNFSF9, IL27, NAMPT, PAK3, VCX, SLC26A5, IL2, SFXN1, HAMP, IL10RB, LEP, SP2, CXCL9, VARS2, VDR, HLA-DPA1, SPP1, F2, CD86, KCTD9, ADCYAP1, MYOM2, EP400, SOCS3, UGT1A7, ITGAE, HLA-DOA, KRT8, NMI, CST3, CD163, TIPE2, COL3A1, IFNAR2, APOE, STAT3, GGTLC3, MT-CO2, AIM2, KIR2DL1, AQP4, CD1D, PRF1, CD274, APOA5, KLRD1, MOV10, LGALS9, HOXA10, CR1, C9, CYP27B1, KLRC4, CAT, C2, SLCO6A1, EIF5, FASLG, ANGPTL2, MAVS, UQCRFS1, GZMB, CCL5, CTLA4, FBL, CTNNB1, IL17A, XPO4, XIAP, CHI3L1, GRB2, ERBB4, S100A9, MAP6, EIF4B, FCGR3B, GPBAR1, RBM45, ALDH2, PTPN22, GSN, IL20, TLR5, KIF1B, SLC10A1, TNFRSF6B, TNIP1, STAT1, RGN, HAVCR2, ASCC3, TGFBR3, NFKBIA, LTA, GSTP1, TLR4, POU5F1, PML, TIMP1, UBE2Q1, EBI3, S100A12, FGF21, TNF, POLR3G, IL1RN, IL1R1, MMP3, MBL2, CYP1A1, TXN, IFNAR1, CD14, SLC17A5, GAPDH, EGF, EIF4G1, COL22A1, GSTM1, USP18, IBSP, CXCL6, TSC2, DNMT1, MFAP1, TLR3, EPAS1, PCOLCE, APOBEC3B, MIF, LGALS3BP, XRCC1, IRF1, GEMIN4, FOXP3, LAG3, IFNB1, CD247, JMJD6, KLRB1, ROBO3, RALBP1, PAEP, AGT, KIR3DL1, CD209, CSF2, IL33, TCF19, MBP, CFB, SERPINC1, ABCC6, GEM, TACR3, SFTA2, EIF3A, PIN1, NR3C1, CXCR2, TNFSF10, APOA1, IFNA1, TIMP2, FCGR3A, TLR9, CCN2, IFNGR1, CXCL13, MICA, HFE, IFNL4, S100A4, EHMT2, HLA-DQA1, ZAP70, FCER1A, ACE, FOXC1, HLA-C, NBAS, AGO1, LOC102724197, GHRL, CXCR3, ABCB4, HGF, CD34, DSTN, ADH1B, CYP2C19, POU5F1B, CCL2, TNFRSF9, TAP1, UBE2L3, KRT20, NDRG2, SLC4A1, CXCL10, SCT, MYCN, TSC1, IL32, RIPK1, GSTK1, GRN, ADAR, IFI16, IL34, IL16, IFNL3, LEPR, MTOR, ANGPT2, HLA-B, IFNA2, FGL2, SELE, IL10, IL2RA, EIF6, PPARA, IL23A, PPARG, CD44, SIRT1, NOTCH4, GGTLC1, GSTM3, EIF3B, IL7R, CYBB, SOCS1, EIF3J, HP, TRAPPC1, BATF, TLR1, FN1, LCN2, ISYNA1, MMP9, PINX1, UGT2B28, ESR1

Column: 41598_2021_87812_MOESM4_ESM.xlsx-Table_S3-Unnamed_1
Caption: Supplementary Information 4
Genes (225): TLR5, CCL2, VDR, VSIG4, IFNG, BTLA, IL4, GSTM3, TNF, AGT, CXCR3, CXCL8, TIMP1, ABCC4, BMP7, TP53, HFE, ESR1, NLRX1, IL32, MMP2, LTBP1, RORA, NLRP3, TNFSF10, IFIH1, RORC, CAT, MICA, TNFRSF6B, STAT4, HMGB1, KIR3DL1, POU5F1, CCR5, TAPBP, AHSG, CRP, FAS, SOCS1, HLA-C, ACE, VPS53, ASCC3, C9, IL38, IL23A, NFKBIA, IL18, SOX11, APOBEC3A, IL12A, CXCL6, IFIT1, TLR7, PLAUR, CXCL10, KIF1B, CCL5, GPT, IL1B, MX1, DNMT1, MAGT1, TNFAIP3, PSMB9, TLR3, CD14, FASLG, TLR4, HLA-DPA1, PDGFB, HLA-A, APOBEC3B, ORM1, CD69, KIR2DL3, CD274, LGALS3BP, IRF1, CNR2, LGALS3, PPARG, SOCS3, HLA-E, VARS2, STING1, SLC16A9, CP, EHMT2, IFNAR2, VCX, IL34, CHI3L1, APOE, GSTP1, ZFP36, C2, UBE2L3, AIM2, APOA1, TNFRSF1B, WNT5A, IL22, CTLA4, NLRP1, HLA-B, FOXP3, NOS2, IL6, IL17A, ANGPTL2, IL10, MMP9, UBE4B, CFH, SLC10A2, MIF, TGFB1, PINX1, TEP1, ACVR2B, BGN, HLA-DQB1, PLAU, APOBEC3G, MBOAT7, IL1R1, MTDH, SATB1, CXCL9, TLR9, CIITA, RETN, EBI3, HLA-DQB2, C4A, TM6SF2, TP73, RIGI, OAS3, JMJD6, NFKB1, CLEC18A, TNFRSF10B, IFNB1, TIPE2, HLA-G, TLR2, GZMB, ABCB1, IL31, PDIA3, ADIPOR2, PDCD1, IL16, STAT3, EPAS1, LMAN1, ERBB4, PGD, PON1, ANGPT2, TIMP2, NLRC4, HLA-DQA1, PDCD1LG2, HLA-DPB1, COL3A1, CNR1, CCN2, IL12B, SPP1, KLRK1, TANK, IL21R, SLC10A1, GRIK1, BCL2, CD40, TCF19, JUN, HAVCR2, CD163, TNFSF9, CFB, F2, GGT1, IL33, IFNGR1, IFNL3, IFI16, TNFSF12, PCOLCE, PRF1, TKFC, ABCC6, IL10RB, APOBEC3H, CEMIP2, RIPK3, PNPLA3, IL21, BATF, IFNAR1, KRT18, GC, AFP, KIR2DL1, CYP2C19, IRS2, IFNA2, CD209, IFNL4, CD276, IL26, IL2, RCOR3, ACY1, ADIPOQ, PTGER2, IL6R, MECP2, HLA-DRB1, HIF1A
